Source: Rummagene, which extracts columns of genes from supplementary tables. Genes are given as human symbols even where the study used another organism, and not in the table's order.

Genes (5): ALB, CDX2, CRP, KRT7, SPP1
Column: 41416_2026_3567_MOESM1_ESM.pdf-1-Target

Genes (141): ADAMDEC1, ADGRF5, ADGRL4, APC, ARPC2, ARPC3, AXIN1, AXIN2, CALD1, CALM3, CAMK2A, CAMK2G, CAV1, CD93, CDC42, CDH1, CDH5, CDH7, CDK6, CDON, CLEC14A, CPS1, CSNK1A1, CTHRC1, CTNNB1, DES, DKK1, DKK4, DVL1, DVL2, DVL3, ECSCR, EIF2S2, EMCN, ENG, EPCAM, ESAM, FAM162B, FAP, FOXF1, FOXF2, FOXL1, FRAT1, FZD1, FZD4, FZD6, FZD9, GDF10, GGT5, GLI1, GLI2, GLI3, GPX3, GREM1, GSK3A, GSK3B, GSPT1, HHIP, IGFBP7, IHH, ITGA8, ITGB1, ITGB3, KDR, L1CAM, LAMA2, LDB2, LEF1, LGR5, LYVE1, MAPK10, MAX, MCAM, MGA, MLX, MLXIP, MLXIPL, MMP2, MNT, MSLN, MXD1, MXD3, MXD4, MXI1, MYC, MYCL, MYCN, MYCT1, NFATC4, NGFR, NOC4L, NOG, PDGFC, PDGFRA, PDGFRB, PDPN, PECAM1, PLCB3, POSTN, PRICKLE1, PRICKLE2, PRKCA, PRKCB, PRKCD, PRKCZ, PTCH1, PTCH2, PTK2, PTPRB, PTPRC, RAC1, RHOA, RHOJ, ROBO4, RSPO1, RSPO2, RSPO3, S1PR1, SERPINB2, SF3B3, SFRP2, SFRP4, SLC19A1, SPARCL1, SPP1, TAGLN, TBX18, TBX2, TEK, THBD, TIE1, TLN1, VEGFA, VIM, VWF, WNT10B, WNT11, WNT2, WNT2B, WNT5A, WNT5B
Column: 41416_2026_3567_MOESM2_ESM.xlsx-Genes_Panel_1-SYMBOL

Genes (175): ACTA1, ACTA2, ACTG2, ACTR2, AIF1, ALB, ANGPT1, ARG1, ASCL2, ASPN, AXIN1, AXIN2, AXL, BGN, C3, CASP3, CAV1, CCDC80, CCR5, CD163, CD248, CD34, CD3D, CD3E, CD3G, CD44, CD59, CD69, CD74, CD80, CD8A, CD8B, CDC42, CDKN1C, CDX2, CLEC3B, COL11A1, COL12A1, COL1A1, COL3A1, COL4A1, COX4I2, COXFA4L2, CPS1, CRP, CST1, CTHRC1, CXCL1, CXCL10, CXCL11, CXCL12, CXCL8, CXCR4, DCN, DLL4, DPT, EMP1, EPCAM, EPHB3, ERRFI1, ESM1, FAH, FAP, FBLN1, FCGR3A, FCGR3B, FN1, FOS, FOSB, FOXA2, FOXP3, FUT4, GATA3, GBP4, GFAP, GJA4, GLI1, GLI2, GLI3, GPBAR1, GSN, GUCY1A1, GZMA, GZMB, HAS1, HAS2, HES1, HIF1A, HLA-DRB1, HNF1A, IFIT3, IFNG, IGF1, IGFBP3, IL10, IL12B, IL17A, IL1B, IL2RA, IL6, INHBA, ITGB1, KCNJ8, KLRB1, KLRC1, KRT18, KRT19, KRT20, KRT7, L1CAM, LDHA, LGR5, LOXL4, LTBP2, LUM, LYVE1, MAP1B, MCAM, MKI67, MMP10, MMP11, MMP14, MMP2, MS4A1, MT2A, MTAP, MYH11, NFKBIA, NGFR, NOS2, NOTCH3, NR1H4, NRP1, OLFM4, PARP1, PCNA, PDCD1, PDGFRA, PDGFRB, PDPN, PI16, PLA2G2A, PLN, POSTN, PRELP, PROM1, PTGDS, RGCC, RGS5, RSAD2, RSPO3, SAA1, SERPINB2, SERPINE1, SFRP2, SFRP4, SLPI, SOX9, SPARC, SPP1, STEAP4, TAGLN, TBX21, TEK, TF, TGFB1, THBS1, THBS2, THY1, TIMP3, TNF, UNC5B, VIM, WFDC2, ZEB1
Column: 41416_2026_3567_MOESM2_ESM.xlsx-Genes_Panel_2-SYMBOL

Paper: PMC13675213
